Paper: PMC11831193 (part 1 of 3)
Gene lists read by software from the paper's tables and supplementary files (Rummagene). Names were converted to human gene symbols, whatever the organism studied; row order is not kept.

Column: pnas.2415308122.sapp.pdf-0-Luminal_Identity
Genes (56): ABHD2, ACP3, ADIRF, ALDH1A3, BACE2, CIB1, CPE, DBI, DHRS7, DSC2, ELOVL5, FDPS, FXYD3, GADD45B, GOLM1, H2AJ, HMGCS1, IL6ST, INSIG1, JUN, KLK2, KLK3, KLK4, LMO7, MSMB, MT1E, MT1F, MT1G, MT2A, NDRG1, NKX3-1, NPDC1, PLA2G2A, PLPP1, PMEPA1, PPP3CA, RAB27B, RASEF, RDH11, RNF144B, RPS27L, SAT1, SEC11C, SERF2, SLC12A2, SLC39A6, SLC44A4, SMIM14, SORD, STEAP2, TMC5, TMPRSS2, TPD52, TSC22D1, TSPAN8, UQCRQ

Column: pnas.2415308122.sapp.pdf-0-Basal_Identity
Genes (29): CAV1, CAV2, CCN1, CLU, CRYAB, DEFB1, DKK1, DST, EDN1, F3, FHL2, HBEGF, HSPA1A, HSPA1B, KRT14, KRT15, KRT17, KRT5, MYC, MYL9, PALLD, PHLDA1, RGCC, S100A2, SERPINF1, STK17A, TAGLN, TIMP3, ZFP36L2

Column: pnas.2415308122.sapp.pdf-0-Club_Identity
Genes (40): AGR3, ANKRD36C, BIK, CD74, CEACAM5, CEACAM6, CP, CRABP2, CXCL6, CYP1B1, CYP3A5, FAM3D, FCGBP, FOXO3, FTH1, GLUL, HLA-DRA, HLA-DRB1, HLA-DRB5, LCN2, MMP7, PDZK1IP1, PI3, PIGR, PPDPF, RARRES1, REEP3, RHOV, S100A6, SAA1, SCCPDH, SCGB3A1, SLPI, SMIM31, SRD5A3, TMEM165, TMEM45B, TSPAN3, VSIG2, WFDC2

Column: pnas.2415308122.sapp.pdf-0-Hillock_Identity
Genes (34): AKR1C1, AKR1C2, APOBEC3A, AQP3, AREG, BBLN, CCL20, CDKN2B, CLCA4, CLDN4, CLDN7, CSTB, DAPP1, DDIT4, DHRS9, EMP1, HEBP2, IGFBP3, IL1RN, KRT13, LYPD3, MUC4, OAF, OAS1, PIM1, PLAUR, PPARG, S100A9, SDC1, SDCBP2, SERPINB1, SNCG, TMPRSS4, TRIM31

Column: pnas.2415308122.sapp.pdf-0-Neuroendocrine_Identity
Genes (50): ANK2, AOC1, ARHGDIG, ASCL1, ASGR2, ASPNAT, B3GALT2, BSN, C11orf16, CADPS, CALCA, CCDC187, CDK5R2, CELF3, CEND1, CHGA, CRMP1, CXCR5, DAB1, DDC, DUSP26, ELAVL4, EPHB1, FGF14, FIBCD1, FOXA2, FXYD6, GPR55, GRIN3A, GRP, HCN2, HEPACAM2, HTR3C, INA, INSM1, IQSEC3, ISX, JAKMIP2, KCNB2, KCNJ12, KCNJ6, KIF1A, KLK12, LCN15, LINGO2, LY6H, MAOB, MAP1A, MS4A8, SHISAL1

Column: pnas.2415308122.sapp.pdf-0-Unnamed_0
Genes (49): NDST4, NELL1, NELL2, NKAIN2, NOL4, NPPA, NR0B2, NRSN1, NRXN1, PCSK1, PCSK2, PEX5L, PHGR1, PKD2L1, PPFIA2, PTPRN, RAB39B, RBFOX1, RGS7, RIIAD1, SCG2, SCG3, SCG5, SCGN, SCN3A, SLC18A1, SLC35D3, SLC38A11, SLC8A1, SNAP25, SORCS1, SPX, SRRM4, ST18, ST8SIA5, STMN2, SYN3, SYP, SYT1, SYT11, SYT13, SYT4, TAAR1, TAGLN3, TMEM176A, TMEM176B, TPH1, UCHL1, ZACN

Column: pnas.2415308122.sapp.pdf-1-CRPC-AR
Genes (25): AR, ARID5A, FOXA1, FOXB2, FOXC2, FOXJ2, FOXK1, FOXL2, FOXN3, FOXO3, FOXO4, FOXP3, FOXS1, GATA2, HNF1A, HNF1B, HOXA13, HOXB13, HOXC10, HOXC12, HOXC13, HSF4, NFIC, NFYB, PGR

Column: pnas.2415308122.sapp.pdf-1-CRPC-WNT
Genes (25): HINFP, ID4, KLF2, KLF4, KLF5, KLF7, LEF1, LMO2, RUNX3, SNAI1, SOX13, SOX4, SP3, SP4, SP5, SP9, TCF3, TCF4, TCF7, TCF7L1, TCF7L2, TGIF1, TWIST1, ZIC1, ZIC4

Column: pnas.2415308122.sapp.pdf-1-CRPC-SCL
Genes (25): ATF3, BATF, CEBPA, CEBPB, CEBPD, ETS2, FLI1, FOS, FOSB, FOSL1, FOSL2, JDP2, JUNB, MAFF, NFE2, NFE2L2, NFE2L3, NFIC, NFKB1, NR2E1, RUNX2, TEAD3, TFAP2B, TFAP2C, TP63

Column: pnas.2415308122.sapp.pdf-1-CRPC-NE
Genes (23): ASCL1, ATOH8, BHLHE22, E2F6, EBF1, HMX2, HMX3, MEOX2, MSC, MYOG, NEUROD1, NEUROD2, NEUROG2, NEUROG3, NHLH1, NHLH2, OLIG2, RFX2, RFX3, RFX5, TAL2, TCF12, ZBTB18

Column: pnas.2415308122.sapp.pdf-2-Luminal
Genes (60): AR, ARID5B, ATF7, ATMIN, CASZ1, CEBPA, CREB3, CREB3L2, CREB3L4, CSRNP1, CUX2, EHF, ELK4, FOXA1, GATA2, GLMP, GRHL2, GSC, HBP1, HES1, HOXB13, IRF6, IRX4, KLF15, KLF9, MESP1, MLX, NFIX, NKX3-1, NR2F6, RORC, SCMH1, SIM2, SPDEF, SREBF1, TEAD3, TFAP2C, THRB, TMF1, TSC22D1, XBP1, ZBTB42, ZBTB7B, ZFX, ZNF217, ZNF277, ZNF350, ZNF552, ZNF563, ZNF577, ZNF613, ZNF614, ZNF615, ZNF639, ZNF649, ZNF680, ZNF697, ZNF761, ZNF771, ZNF813

Column: pnas.2415308122.sapp.pdf-2-Unnamed_0
Genes (60): AEBP1, AHDC1, AHR, ARID5A, BATF2, BATF3, BCL6B, BHLHE22, BNC2, CEBPB, DZIP1, EBF1, EGR1, EGR2, EGR3, ELF4, ELK3, EN1, EPAS1, ETS1, ETS2, ETV5, ETV7, FLI1, FOS, FOSB, FOSL1, FOXC1, FOXF1, FOXF2, FOXL1, FOXO1, FOXS1, GATA3, GLI1, GLI2, GLI3, GLIS2, HEY1, HEY2, HEYL, HIC1, HIF3A, HLX, HOXA7, HOXB2, HOXB3, HOXB7, IRF1, IRF8, JDP2, JUNB, KLF10, KLF2, KLF5, KLF6, KLF8, L3MBTL4, MAF, MBNL2

Column: pnas.2415308122.sapp.pdf-2-Basal
Genes (54): MECOM, MEF2A, MEF2C, MEIS1, MEIS2, MSC, NFATC4, NR1H3, NR2F1, NR4A3, PLAGL1, PLSCR1, PRDM1, PRDM6, PRRX1, PRRX2, RARA, RARB, RARG, RELB, RUNX1, RUNX2, RUNX3, SNAI1, SNAI2, SOX15, SOX17, SOX18, SOX7, SP100, SP140L, STAT3, STAT4, STAT5A, STAT6, TBX18, TBX2, TCF4, TCF7L1, TEAD4, TFEC, TP63, TWIST2, VDR, VENTX, ZEB1, ZEB2, ZFPM2, ZNF366, ZNF385D, ZNF423, ZNF469, ZNF521, ZNF655

Column: pnas.2415308122.sapp.pdf-2-Club
Genes (34): AEBP1, ARID5A, ATF3, BATF, BATF2, BATF3, CEBPB, DNTTIP1, EGR2, ELF3, ETV7, FOSL1, FOXF1, HAND2, HOXB7, IRF1, JDP2, JUNB, KLF5, MBNL2, PLSCR1, RARA, RARG, RELB, RUNX1, SP100, SP110, SP140L, SPI1, STAT3, STAT5A, STAT6, TP63, VDR

Column: pnas.2415308122.sapp.pdf-2-Hillock
Genes (49): AEBP1, ARID5A, ATF3, BATF, BATF2, BNC1, CEBPB, DDIT3, EGR1, EGR2, ELF4, ETV7, FOS, FOSL1, FOXC1, GATA3, GLIS2, IRF1, IRF5, IRF9, JDP2, JUNB, KLF4, KLF5, KLF6, MAF, NR1H3, PLSCR1, PPARG, PRRX2, RARA, RARG, RELB, RUNX1, RUNX3, SNAI1, SNAI2, SOX15, SOX7, SP100, SP140L, SPI1, STAT3, STAT4, STAT5A, STAT6, TCF7L1, TP63, VDR

Column: pnas.2415308122.sapp.pdf-2-Unnamed_1
Genes (60): AHDC1, ARNT2, ASCL1, BARHL1, BCL11B, BHLHE22, BHLHE23, BMAL2, CEBPG, CIC, CPEB1, CSRNP3, CXXC4, DLX6, DNMT1, DOT1L, DPF1, DZIP1, E2F1, E2F7, E2F8, ELF4, EMX1, ESR2, ESRRG, ETV5, EVX2, FERD3L, FOXA2, FOXB1, FOXD2, FOXE3, FOXG1, FOXO6, FOXP2, FOXP4, GFI1, GLIS3, HDX, HES3, HES6, HEY1, HIC2, HIVEP3, HMX2, HMX3, HNF4A, HOXB2, HOXB3, HOXB4, HOXB5, HOXB6, HOXB7, HOXB8, HOXB9, HOXC8, HOXD10, HOXD11, HOXD12, HOXD13

Column: pnas.2415308122.sapp.pdf-2-NE
Genes (60): HOXD3, HOXD8, HOXD9, HSF2, INSM1, INSM2, ISL1, JAZF1, KCNIP3, KLF11, KLF12, KLF13, L3MBTL4, LCORL, LHX2, LHX3, LIN28B, MAFA, MEIS1, MEIS2, MYBL1, MYCN, MYT1, MYT1L, NEUROD1, NEUROD2, NEUROD4, NEUROG1, NEUROG2, NEUROG3, NFATC2, NHLH2, NKX2-1, NKX2-2, NPAS3, NPAS4, NR0B1, NR2F1, NR4A2, NR6A1, OLIG3, ONECUT1, ONECUT2, OTP, PAX3, PAX4, PAX5, PAX6, PBX1, PHF19, POU2F2, POU3F1, POU3F2, POU4F1, POU4F2, POU4F3, POU5F2, PRDM5, PRDM9, PROP1

Column: pnas.2415308122.sapp.pdf-2-Unnamed_2
Genes (55): PROX1, PTF1A, RAX, RFX2, RHOXF1, RXRG, SALL1, SALL2, SATB1, SCRT1, SCRT2, SETBP1, SHOX2, SIX2, SIX3, SKOR1, SKOR2, SMAD9, SMYD3, SOX11, SOX2, SOX5, SP4, ST18, TBXT, TEAD1, TFCP2L1, TIGD3, TP73, TSHZ2, VEZF1, ZBTB8B, ZFHX2, ZIC2, ZIM2, ZKSCAN2, ZMAT4, ZNF114, ZNF215, ZNF367, ZNF382, ZNF483, ZNF488, ZNF536, ZNF540, ZNF608, ZNF618, ZNF620, ZNF660, ZNF705G, ZNF711, ZNF713, ZNF774, ZNF804A, ZNF878

Column: pnas.2415308122.sapp.pdf-3-AR_Activity
Genes (19): ABCC4, ACSL3, ADAM7, C1orf116, CENPN, EAF2, ELL2, FKBP5, GNMT, HERC3, KLK2, KLK3, MAF, MED28, NKX3-1, NNMT, PMEPA1, PTGER4, ZBTB10

Column: pnas.2415308122.sapp.pdf-3-KLF5_Activity
Genes (37): ACOT11, ADORA2B, ALS2CL, ANXA4, DGKA, DMKN, DNM2, FGFBP1, FHIP2B, GDPD3, GRB7, INF2, IRF3, ITGB4, ITPKA, KCTD17, KRT6A, MAP3K6, MST1R, MUC15, MYH14, MYO15B, NTF4, PDE4C, PLCD3, POU2F3, PSORS1C1, QSOX1, RBMS2, ROBO3, SH3RF2, SLC16A13, SLITRK3, SMAD3, ST6GALNAC1, TENT5B, VILL

Column: pnas.2415308122.sapp.pdf-3-BCH_TFs
Genes (23): AEBP1, ARID5A, BATF2, CEBPB, EGR2, ETV7, FOSL1, IRF1, JDP2, JUNB, KLF5, PLSCR1, RARA, RARG, RELB, RUNX1, SP100, SP140L, STAT3, STAT5A, STAT6, TP63, VDR

Column: pnas.2415308122.sapp.pdf-3-Cell_Cycle_Progression
Genes (31): ASF1B, ASPM, BIRC5, BUB1B, CDC20, CDCA3, CDCA8, CDK1, CDKN3, CENPF, CENPM, CEP55, DLGAP5, DTL, FOXM1, KIF11, KIF20A, MCM10, NUSAP1, ORC6, PBK, PCLAF, PLK1, PRC1, PTTG1, RAD51, RAD54L, RRM2, SKA1, TK1, TOP2A

Column: pnas.2415308122.sapp.pdf-4-Target
Genes (12): AR, ASCL1, CHGA, CRABP2, CRYAB, CSTB, DHRS7, KLF5, KRT13, KRT14, MAPK1, RARG

Column: pnas.2415308122.sapp.pdf-5-Gene
Genes (53): ACTB, AEBP1, AR, AREG, ARID5A, ASCL1, BATF2, CEBPB, CHGA, CRABP2, CRYAB, CSTB, CYP1B1, DHRS7, EGR2, EMP1, ETV7, FOSL1, FOXA2, HBEGF, IRF1, JAKMIP2, JDP2, JUNB, KLF5, KLK3, KLK4, KRT13, KRT14, KRT15, LCN2, PI3, PLSCR1, PPIA, RARA, RARG, RDH11, RELB, RUNX1, S100A9, SDC1, SLPI, SP100, SP140L, STAT3, STAT5A, STAT6, SYP, SYT4, TMPRSS2, TP63, VDR, ZFP36L2

Column: pnas.2415308122.sapp.pdf-6-Target
Genes (18): ARID5A, CEBPB, FOSL1, IRF1, JDP2, JUNB, KLF5, PLSCR1, RARG, RELB, RUNX1, SP100, SP140L, STAT3, STAT5A, STAT6, TP63, VDR

Column: pnas.2415308122.sd01.xlsx-T3_Lower_in_siKLF5_2045_genes-GeneName
Genes (1871): A2ML1, AAMP, ABCA12, ABCA7, ABCC2, ABCC5, ABCG1, ABHD15, ABHD17C, ABI1, ABLIM1, ABRAXAS2, ABTB1, ACAA1, ACACA, ACAT2, ACBD4, ACER2, ACOT11, ACP3, ACSBG1, ACSL3, ACTN4, ACTR5, ADAMTS7, ADAMTSL4, ADAP1, ADCK2, ADCK5, ADGRF1, ADGRF4, ADI1, ADIPOR1, ADM5, ADRB2, ADSS1, ADTRP, AEBP2, AFTPH, AGR2, AHCYL2, AHDC1, AHNAK, AHNAK2, AJUBA, AK2, AKR1A1, AKR1B10, AKR1C1, AKR1C2, AKR1C3, AKTIP, ALDH1A3, ALDH3A1, ALDH3A2, ALDH3B1, ALDH3B2, ALDH7A1, ALDOA, ALOX15B, ALOX5, ALPG, ALPK3, ALPP, ALS2CL, AMH, AMMECR1, AMOTL1, AMOTL2, ANAPC16, ANKRD10, ANKRD13D, ANKRD22, ANKRD33B, ANKRD35, ANKS6, ANLN, ANO1, ANO8, ANP32A, ANXA1, ANXA11, ANXA2, ANXA3, ANXA4, ANXA8, ANXA8L1, ANXA9, AOC2, AP1G2, AP1M2, AP1S1, AP1S3, APEX2, API5, APOC3, APPL2, AQP3, ARAP2, ARF6, ARFGEF1, ARHGAP23, ARHGAP27, ARHGAP29, ARHGAP30, ARHGAP32, ARHGAP8, ARHGEF1, ARHGEF10L, ARHGEF16, ARHGEF18, ARHGEF2, ARHGEF3, ARHGEF37, ARHGEF4, ARHGEF5, ARL14, ARL4A, ARL4D, ARL8A, ARLN, ARPC5, ARRDC1, ARRDC4, ARTN, ASPG, ASS1, ATAD3C, ATF1, ATF7, ATG2A, ATG4D, ATG9B, ATL3, ATOSA, ATOSB, ATP10A, ATP10B, ATP1B3, ATP5F1B, ATP5F1C, ATP5IF1, ATP5MC3, ATP5ME, ATP5MF, ATP5MG, ATP5MJ, ATP5MK, ATP5PB, ATP6V1C2, ATXN7L3, AUNIP, AURKB, AVPI1, AXIN1, AXL, B3GNT8, B4GALNT3, B4GALT4, BAG1, BAG3, BAIAP2, BAIAP3, BARX2, BBLN, BCAS1, BCCIP, BCL10, BCL11B, BCL2L1, BCL2L12, BCL3, BCO2, BHLHE41, BICD2, BICDL1, BICDL2, BICRAL, BIK, BIRC3, BIRC5, BKGD, BLACAT1, BLCAP, BLNK, BLOC1S1, BLTP2, BMAL2, BMP1, BNC1, BNIP5, BNIPL, BOLA2B, BRD3, BRD8, BRI3, BRK1, BRWD3, BSG, BSPRY, BTG1, BTG2, BUB1B, C11orf68, C12orf75, C1orf116, C1orf21, C1orf226, C1orf35, C5AR1, C6orf132, C9orf152, CA14, CA7, CAB39, CALB1, CALCOCO1, CALM2, CALML5, CAMK1G, CAMK2G, CAMK2N1, CAMSAP3, CAPG, CAPN1, CAPN14, CAPN15, CAPN8, CAPRIN2, CARD10, CARMIL1, CARS2, CASP10, CASZ1, CATSPERB, CAV1, CAV2, CAVIN1, CAVIN2, CBLC, CCDC24, CCDC51, CCDC69, CCDC85B, CCDC85C, CCDC88B, CCDC9B, CCHCR1, CCNA1, CCNB1, CCNB2, CCND1, CCNDBP1, CCNT2, CD109, CD164, CD164L2, CD24, CD46, CD55, CD9, CDA, CDC123, CDC20, CDC25B, CDC42, CDC42BPB, CDC42BPG, CDC42EP4, CDC42SE1, CDC7, CDCA8, CDH1, CDH16, CDH23, CDK1, CDK2AP1, CDK2AP2, CDK7, CDKN2B, CDR2L, CDS1, CDV3, CEACAM1, CEACAM5, CEACAM6, CEACAM7, CEBPG, CEL, CELSR2, CENATAC, CENPA, CEP170B, CEP20, CEP55, CEP85, CERCAM, CES2, CFAP126, CFAP298, CFB, CFDP1, CGN, CHCHD7, CHD2, CHMP3, CHMP5, CHP1, CHTF18, CIAO2B, CIAPIN1, CIART, CILK1, CILP, CISD3, CIT, CKAP2L, CKB, CKMT1A, CKS1B, CKS2, CLASRP, CLCA2, CLCA4, CLDN3, CLDN4, CLDN7, CLDN8, CLDN9, CLIC3, CLIP4, CLMB, CLOCK, CLTB, CMIP, CNFN, CNKSR1, CNKSR3, CNOT12, COA3, COA4, COA5, COBL, COBLL1, COL17A1, COL7A1, COPS5, COQ3, COQ5, COQ6, COQ7, CORO1A, CORO2A, CORO6, COX14, COX17, COX5A, COX5B, COX6A1, COX6B1, COX6B2, COX6C, COX7A2, COX7B, COX7C, COX8A, COXFA4, CPNE3, CPPED1, CPT1B, CRABP2, CRACR2B, CRB3, CRCT1, CREG2, CRIP2, CROCC, CRYBG2, CS, CSAD, CSKMT, CSNK1G1, CSPG4, CST3, CSTA, CSTB, CTBP2, CTDSPL, CTNNBIP1, CTNND1, CTSD, CTSH, CTSS, CTSV, CTTN, CUL5, CUL9, CXXC5, CYB5R1, CYB5R4, CYCS, CYP26B1, CYP2J2, CYP2S1, CYP3A5, CYP4B1, CYP4F11, CYP4F12, CYP4F22, CYP4F3, CYP4F8, CYRIB, CYSRT1, CYSTM1, CYTH1, CYTH2, DAAM1, DAG1, DAPK1, DAPK2, DAPP1, DBF4B, DBNL, DCAF11, DCPH1, DCPS, DCXR, DDA1, DDI2, DDIT4, DDR1, DDX11, DDX21, DDX3Y, DDX46, DEF6, DEFB1, DEGS2, DENND1C, DENND2C, DENND2D, DEPDC1, DESI2, DGKA, DGKH, DHDH, DHRS1, DHRS2, DHRS9, DLG1, DLG3, DLK2, DLX3, DLX5, DMAC1, DMKN, DNAJB1, DNAJC15, DNMT3B, DOCK5, DOCK8, DOK3, DOK7, DPM3, DPP4, DRAP1, DSC2, DSC3, DSG3, DSP, DST, DTX2, DTX4, DTYMK, DUOX1, DUOX2, DUOXA1, DUOXA2, DUSP11, DUSP14, DUSP4, DUSP6, DUSP7, DUSP9, DVL1, DYNLL1, DYNLRB1, E2F2, E2F4, EAF1, EBP, ECHDC2, ECM1, ECT2, EDN2, EEIG1, EFNB1, EFR3B, EGFL6, EHBP1L1, EHD4, EHF, EIF1, EIF6, ELF3, ELF4, ELMOD2, ELOVL1, ELOVL4, ELP1, EML2, EMP1, ENSA, EPB41L1, EPB41L3, EPB41L4A, EPB41L4B, EPB41L5, EPG5, EPHA1, EPHA2, EPHB3, EPN3, EPPK1, EPS8L1, EPS8L2, EPS8L3, ERBB2, ERBB3, ERCC6, ERP27, ESPL1, ESPN, ESR1, ESRP1, ESRP2, ESRRA, ETV3, EVPL, EXOC6B, EXOSC3, EXOSC6, EYA3, EZR, F3, FA2H, FAAH, FABP4, FAHD1, FAHD2A, FAM110C, FAM162A, FANCD2, FANCI, FARP2, FAT2, FBL, FBLIM1, FBLN2, FBP1, FBRS, FBXO3, FBXW10B, FCF1, FCHO2, FDFT1, FDPS, FDX1, FDXR, FER, FER1L6, FERMT1, FGD4, FGD6, FGFBP1, FIGNL1, FKBP4, FLG, FLII, FLNB, FLNC, FOS, FOSL1, FOXD2, FOXN1, FOXQ1, FRK, FRMD4B, FRMD8, FRMPD1, FSIP2, FST, FSTL3, FUT3, FXYD3, FYB1, FZD10, G6PD, GAB1, GAB2, GABBR1, GABRP, GADD45A, GALE, GALNT12, GALNT3, GALNT5, GAS2L2, GAST, GATA2, GATAD2B, GATD3, GBA2, GBP3, GCNT3, GDPD3, GEN1, GFOD1, GGT6, GID8, GINS1, GIPC1, GIT1, GJB3, GJB4, GJB5, GLB1L2, GLCCI1, GLDC, GLE1, GLIS2, GLRX3, GLTP, GLUL, GM2A, GMPR2, GNA15, GNE, GNRH1, GOLGA7B, GOLGA8A, GOT1, GPD1L, GPD2, GPR153, GPR37L1, GPR39, GPR78, GPRC5A, GPS2, GPSM2, GPX1, GPX2, GRB7, GREB1L, GREP1, GRHL1, GRHL2, GRHL3, GRIPAP1, GRK2, GRN, GRPEL1, GRPEL2, GSDMC, GSDME, GSN, GSR, GSTA4, GSTK1, GSTP1, GTF2A2, GTF3C2, GTPBP10, H1-0, H1-2, H2AC11, H2AC13, H2AC25, H2AC6, H2AJ, H2AZ1, H2AZ2, H2BC11, H2BC12, H2BC18, H2BC21, H2BC4, H2BC5, H2BC7, H3-3B, H3C10, H3C6, H4C8, H4C9, HACD2, HAP1, HAUS6, HAX1, HCCS, HCFC1R1, HDAC11, HDAC6, HDAC7, HDGF, HDHD3, HEATR6, HES1, HEXIM1, HIBCH, HID1, HIGD1A, HIGD2A, HINT3, HIP1R, HIVEP2, HK2, HKDC1, HMCN2, HMGCR, HMGN2, HNRNPA0, HNRNPA2B1, HNRNPA3, HNRNPH3, HNRNPR, HNRNPUL2, HOMER3, HOOK1, HOOK2, HOPX, HOXA1, HPSE, HR, HRAS, HRK, HS3ST1, HS3ST6, HSD11B2, HSPA1A, HSPA1B, HSPA2, HSPA4L, HSPB1, HSPB8, HSPE1, HTR1D, ID1, ID2, IDH1, IDH3A, IER5, IFT25, IGFBP6, IGFL1, IGHMBP2, IGSF8, IGSF9, IGSF9B, IKBKB, IKZF2, IL18, IL1RN, IL20RB, IL36RN, ILRUN, IMPA2, IMPDH1, INA, INAFM2, INAVA, INHBB, INKA1, INO80C, INPP1, IPPK, IQANK1, IQGAP3, IRF2BPL, IRF3, IRF4, IRF6, IRF7, IRX3, IRX5, ISCU, ITFG2, ITGA3, ITGA6, ITGA7, ITGB2, ITGB3BP, ITGB4, ITGB7, ITPK1, ITPKC, ITPRID2, IVL, IWS1, JAG2, JAK3, JMJD7-PLA2G4B, JPT1, JUNB, JUND, JUP, KAZN, KBTBD8, KCMF1, KCNC4, KCNJ14, KCNK1, KCNK5, KCNN4, KCP, KCTD1, KCTD11, KCTD13, KCTD9, KDF1, KDM1B, KDM2A, KDM5C, KDM7A, KGD4, KIAA0040, KIAA1191, KIAA1671, KIF11, KIF13A, KIF13B, KIF14, KIF16B, KIF18B, KIF20B, KIF22, KIFC1, KIFC2, KITLG, KIZ, KLC1, KLC2, KLC3, KLF13, KLF3, KLF5, KLHDC10, KLHDC4, KLHL29, KLK10, KLK5, KLK6, KLK7, KLK8, KMT2D, KNL1, KNSTRN, KPNA6, KRT1, KRT10, KRT13, KRT14, KRT15, KRT16, KRT17, KRT18, KRT19, KRT4, KRT5, KRT6A, KRT6B, KRT6C, KRT78, KRT80, KRT9, KRTCAP2, KRTCAP3, L2HGDH, LAD1, LAMA3, LAMA5, LAMB3, LAMC2, LAPTM4A, LARP4B, LCAT, LCN12, LCN2, LDHB, LDLR, LDLRAP1, LGALS3, LGALSL, LGR6, LHFPL2, LIMA1, LIMK2, LIPH, LLGL2, LMNA, LMO7, LMTK1, LOC102724594, LOXL1, LPAR5, LPAR6, LPCAT4, LRATD1, LRATD2, LRP1, LRRC1, LRRC38, LRRC4, LRRC58, LRRFIP1, LSM5, LSM6, LTA4H, LTB4R, LTB4R2, LY6D, LY6G6C, LYPD3, LYRM7, MAB21L4, MACC1, MAD2L1, MAFB, MAGOH, MAL, MAL2, MAMDC4, MAP2K1, MAP3K5, MAP3K6, MAPK10, MAPK14, MAPK15, MAPK3, MAPK6, MAPKAPK3, MAPKBP1, MARCHF5, MARCO, MARK2, MARVELD3, MAT2A, MATN3, MAVS, MB, MBD1, MBOAT2, MBP, MCU, MDFI, MDFIC, MDM4, MEAK7, MED18, MED20, MEGF6, MERTK, METRNL, METTL4, METTL5, MFAP5, MFN2, MFNG, MFSD6, MGLL, MICAL3, MICALL1, MICOS10, MIEF2, MINDY1, MINDY2, MINK1, MISP, MITF, MKNK1, MKNK2, MKRN1, MLLT6, MMP28, MMRN2, MN1, MNT, MOB3C, MON1A, MORC3, MPIG6B, MPP7, MPRIP, MPZL2, MROH6, MRPL13, MRPL18, MRPL19, MRPL35, MRPL37, MRPL51, MRPL52, MRPS18C, MRPS5, MSLN, MST1R, MT-ND3, MT1X, MTAP, MTHFD2, MTIF2, MTMR9, MTURN, MTX1, MTX2, MTX3, MUC1, MUC13, MUC16, MUC20, MUC21, MUC4, MUC5B, MVK, MVP, MXD1, MXRA8, MYBL1, MYCL, MYD88, MYEOV, MYH14, MYH3, MYL12B, MYLIP, MYO18A, MYO19, MYO1D, MYO1E, MYO5B, MYO5C, MYO6, MYO7A, MYO7B, MYOF, MYORG, NAA10, NAA50, NAA80, NAB1, NACA, NACC1, NADSYN1, NALF2, NAPG, NAPRT, NAT10, NBEAL2, NCAPG2, NCF2, NCK1, NCKAP1, NCOA7, NDE1, NDFIP2, NDRG1, NDUFA12, NDUFAB1, NDUFB2, NDUFB4, NDUFB8, NDUFS6, NDUFV1, NECTIN1, NECTIN4, NEDD8, NEK2, NEK7, NELFCD, NET1, NEURL1, NFATC2IP, NFATC3, NFIA, NFRKB, NGF, NHERF1, NHERF2, NHSL3, NIBAN2, NIF3L1, NIP7, NIPAL1, NKD2, NLK, NMNAT3, NMU, NOL11, NOL9, NOP10, NOP16, NOP9, NOS1AP, NOTCH3, NPAS2, NPEPPS, NPL, NPNT, NR1D1, NR2C2AP, NRARP, NRBP1, NRDE2, NREP, NRP2, NSA2, NSUN2, NT5DC1, NT5DC4, NTF4, NUDCD2, NUDT15, NUDT5, NUDT8, NUF2, NUP50, NXF3, NXN, NYAP1, OAS1, OAS3, OASL, OFD1, OGDH, OLR1, ONECUT3, ORC2, OSBPL10, OSBPL2, OSBPL3, OSBPL7, OSR2, OSTF1, OTOP2, OTOP3, OVOL1, OVOL2, OXSR1, P2RY1, P2RY2, P3H2, PABIR2, PABPC1L, PABPN1, PACSIN3, PADI1, PADI2, PADI3, PAFAH1B2, PAM16, PAN2, PAQR5, PAQR6, PARM1, PATJ, PBK, PCDH1, PCGF1, PCSK9, PDCD2, PDCD6IP, PDCL3, PDE9A, PDGFA, PDHA1, PDK2, PDLIM1, PDLIM2, PDXK, PDZK1, PDZK1IP1, PELI1, PERP, PEX10, PFDN6, PFKFB2, PGAP2, PGBDF, PGCKA1, PGK1, PGLYRP3, PGLYRP4, PHACTR2, PHF19, PHLDA3, PHLDB2, PHLDB3, PI3, PIF1, PIK3AP1, PIK3C2B, PILRB, PIM1, PIM3, PINK1, PITPNC1, PITPNM3, PITX1, PKMYT1, PKP1, PKP2, PKP3, PLA2G12A, PLA2G2F, PLA2G4E, PLA2G4F, PLBD1, PLCB3, PLCD1, PLCD3, PLCE1, PLCH2, PLCXD2, PLD2, PLEC, PLEKHA1, PLEKHA2, PLEKHA6, PLEKHA7, PLEKHB2, PLEKHG1, PLEKHG3, PLEKHG4, PLEKHG5, PLEKHG6, PLEKHH3, PLEKHM1, PLIN3, PLK2, PLS1, PLXNA2, PLXNB1, PLXNB2, PMEL, PMF1, PNISR, PNLIPRP3, PNPLA2, PNPO, POF1B, POLB, POLG2, POLR2A, POLR2F, POLR2J2, POLR2J3, POLR3E, PORCN, POU2F3, PPARGC1B, PPBP, PPL, PPP1R14C, PPP1R16B, PPP1R3G, PPP2R2C, PPP2R3A, PPP2R5A, PQBP1, PRAC1, PRAG1, PRC1, PRDX5, PRELID3B, PRG4, PRICKLE1, PRKAG2, PRKCI, PROM2, PROSER2, PRPF18, PRR15, PRR15L, PRR5, PRRG4, PRRT4, PRSS22, PRSS3, PRSS36, PRXL2A, PSAP, PSAPL1, PSCA, PSMA6, PSORS1C1, PSTPIP1, PTAFR, PTGES, PTGES3, PTGS1, PTHLH, PTK2B, PTK6, PTMS, PTPN13, PTPRE, PTPRH, PTTG1, PXN, PYCR2, PYGO2, PYM1, PYROXD2, PYURF, RAB11FIP1, RAB11FIP4, RAB25, RAB27B, RAB2A, RAB3D, RAB3IP, RAB4A, RAB5B, RABGAP1L, RABGGTA, RABGGTB, RACGAP1, RAD23A, RAET1E, RAET1G, RAET1L, RALBP1, RALGPS1, RALGPS2, RAP2B, RAPGEF2, RAPGEF3, RAPGEFL1, RAPH1, RARG, RASEF, RASSF10, RASSF5, RASSF6, RASSF7, RBBP8NL, RBL2, RBM41, RBM6, RBM8A, RBMS2, RBMX2, RBP1, RBP4, RBSN, RCAN3, RCOR1, RCSD1, RDH13, RECQL5, REEP1, REEP3, REEP4, RETSAT, RFC5, RFFL, RGMA, RGS3, RHBDF1, RHBDL2, RHOD, RHOF, RHOV, RHPN2, RIMKLB, RIN2, RIOK3, RIPK4, RMND5A, RMND5B, RNASEL, RNF11, RNF144B, RNF167, RNF19B, RNF220, RNF223, RNF225, RNF39, RNF6, RNPEP, ROGDI, RPL22, RPL23A, RPL26, RPL27A, RPL30, RPL31, RPL34, RPL35A, RPL39, RPL7, RPLP1, RPRD1A, RPS12, RPS13, RPS15A, RPS20, RPS23, RPS25, RPS27A, RPS29, RPS4Y1, RPS6KA1, RPS6KA4, RPS6KL1, RPSA, RPTN, RRAD, RRAS2, RREB1, RRM2B, RRP1B, RSAD2, RTN4IP1, RTN4RL1, RUBCN, RUVBL1, RXFP1, RXRA, S100A10, S100A11, S100A13, S100A14, S100A16, S100A2, S100A4, S100A6, S100A7, S100P, SAC3D1, SACK1A, SACK1B, SACK1D, SACK1H, SAMD14, SAMD9, SAMD9L, SAPCD2, SASH1, SAV1, SBNO1, SBSN, SCAI, SCEL, SCIN, SCNN1A, SCNN1B, SCNN1G, SDC1, SDC4, SDCBP2, SDR16C5, SEC14L2, SEH1L, SEM1, SEMA3B, SEMA3F, SEMA4D, SEMA5A, SEPTIN9, SERINC5, SERPINB13, SERPINB2, SERPINB3, SERPINB4, SERPINB5, SERPINB6, SERPINB7, SERPINB8, SERTAD1, SERTAD2, SET, SF3B5, SFN, SGK1, SGMS2, SGPP2, SH2D1B, SH2D3A, SH2D4A, SH2D5, SH3BGRL2, SH3BGRL3, SH3BP1, SH3BP2, SH3D19, SH3GL2, SH3GLB2, SH3PXD2A, SH3RF2, SH3TC1, SH3TC2, SHCBP1, SHROOM3, SIK1, SIRPB2, SIRT5, SIRT7, SKA1, SKA2, SKP1, SLAMF9, SLC10A6, SLC12A4, SLC12A6, SLC13A4, SLC16A5, SLC22A14, SLC22A15, SLC22A5, SLC25A30, SLC25A4, SLC25A44, SLC25A45, SLC25A5, SLC26A9, SLC29A3, SLC2A1, SLC2A5, SLC30A1, SLC35A3, SLC35A4, SLC36A1, SLC37A2, SLC37A4, SLC39A4, SLC39A8, SLC3A2, SLC44A3, SLC44A4, SLC45A4, SLC48A1, SLC4A11, SLC52A3, SLC6A11, SLC6A14, SLC6A20, SLC6A9, SLC7A5, SLC7A7, SLC8B1, SLCO1B3, SLCO4A1, SLIRP, SLK, SLPI, SMAD3, SMARCD2, SMG1, SMG9, SMIM26, SMOC2, SMPD3, SNAPIN, SNCG, SNORC, SNRPA1, SNRPB, SNRPD3, SNRPE, SNRPF, SNTB2, SNX18, SNX33, SORBS1, SORL1, SOWAHB, SOX13, SOX15, SP6, SPA17, SPAG5, SPAG7, SPC24, SPDEF, SPG7, SPINK1, SPINK5, SPINK6, SPINK7, SPINT2, SPMIP1, SPNS2, SPOCK2, SPRR1B, SPRR2A, SPRR2D, SPRR3, SPRYD3, SPRYD4, SPTAN1, SPTBN1, SPTBN2, SPTBN5, SPTSSB, SREBF1, SRGAP3, SRI, SRSF5, SS18, SSH3, ST3GAL4, STARD10, STEAP4, STIL, STING1, STK24, STK3, STK35, STK38, STK4, STON2, STRIP2, STS, STX4, STX6, SUCLA2, SULT1A1, SULT2B1, SUMO2, SUSD2, SUSD4, SVIP, SYBU, SYK, SYNE1, SYNE2, SYNE4, SYNJ2, SYT12, SYT7, SYT8, SYTL1, SYTL2, SYTL4, SZRD1, SZT2, TACC2, TAF15, TAF1D, TAGLN, TAGLN2, TANC1, TAOK3, TARS3, TBC1D10A, TBC1D14, TBC1D2, TBC1D8, TBPL1, TC2N, TCHH, TCHP, TCIRG1, TCN1, TCOF1, TEDC1, TENT5B, TEP1, TEX2, TFAP2A, TFAP2C, TFCP2L1, TFF1, TGFA, TGM1, TGM5, THAP12, THOC6, THOP1, THUMPD1, TIMM23, TIMP1, TIMP3, TINAGL1, TINCR, TINF2, TIPRL, TJP3, TKFC, TLE5, TLN2, TMBIM1, TMC4, TMC5, TMC7, TMCO6, TMEM125, TMEM126B, TMEM14B, TMEM191C, TMEM40, TMEM45B, TMEM52B, TMEM79, TMOD3, TMPRSS11D, TMPRSS2, TMPRSS3, TMPRSS4, TMSB10, TNFAIP2, TNFRSF25, TNFSF10, TNFSF9, TNK1, TNK2, TNNT2, TNRC18, TNS4, TNXB, TOB1, TOM1L2, TOMM34, TOMM7, TP53I11, TP53I13, TP53I3, TP63, TPMT, TPPP, TPRG1, TPRG1L, TPRKB, TPX2, TRABD, TRAF3IP3, TRAF4, TRAFD1, TRAPPC10, TRAPPC3, TREM2, TRERF1, TRIM16, TRIM25, TRIM26, TRIM29, TRIM31, TRIM4, TRIM58, TRIM7, TRIP10, TRMT112, TRNP1, TROAP, TRPM4, TRPV1, TSG101, TSPAN1, TSPAN10, TSPO, TTBK2, TTC9, TTF2, TTYH1, TUBA4A, TUBG1, TXN, TXNDC17, TXNIP, UBASH3B, UBE2C, UBE2D2, UBE2H, UBE2R2, UBE2S, UBE3C, UBXN11, UHMK1, ULK1, UNC119, UNC13D, UNC5B, UPF3A, UPK2, UPK3B, UQCC2, UQCR11, UQCRB, UQCRC2, UQCRH, URGCP, USF2, USH1G, UXT, VAMP5, VANGL2, VAPA, VASP, VAV2, VDAC2, VGLL1, VILL, VPS13D, VPS16, VPS25, VPS28, VPS37B, VPS37C, VPS4B, VRK1, VSTM2L, VTCN1, VWF, WASF2, WBP2, WDR27, WDR47, WDR73, WFDC3, WNT10A, WNT7A, WNT7B, WNT9A, WWC1, XK, YAP1, YARS2, YBX1, YBX2, YES1, YOD1, YPEL3, YTHDC1, YWHAE, YWHAQ, YWHAZ, ZBED2, ZBTB48, ZBTB49, ZBTB7A, ZBTB7B, ZBTB7C, ZDHHC11, ZDHHC3, ZFAND6, ZFP36, ZNF165, ZNF185, ZNF318, ZNF326, ZNF331, ZNF385A, ZNF431, ZNF488, ZNF503, ZNF544, ZNF592, ZNF600, ZNF664, ZNF692, ZNF706, ZNF750, ZNF83, ZNFX1, ZNG1E, ZNRF2, ZP3, ZWILCH, ZWINT
